Paper: PMC11333711
Source: Rummagene, which extracts columns of genes from supplementary tables. Genes are given as human symbols even where the study used another organism, and not in the table's order.

Column: 41598_2024_Article_68721.nxml-Table_2-Formula_code
Genes (6): ATP5PF F2 F3 F5 F7 F8
